Paper: PMC9441021
Source: Rummagene, which extracts columns of genes from supplementary tables. Genes are given as human symbols even where the study used another organism, and not in the table's order.

Column: v1.xml-Table_2-Unnamed_0
Genes (7): CYP1A2 CYP2B6 CYP2C19 CYP2C9 CYP2D6 CYP3A4 CYP3A5
